Source: Rummagene, which extracts columns of genes from supplementary tables. Genes are given as human symbols even where the study used another organism, and not in the table's order.

Genes (306): PRR5 NFASC ACADSB ATCAY DNAH5 PPP6R2 H3C12 KIF13A PUM1 DDX17 ZNF236 SH3PXD2A GCC2 NAA40 ITPR1 WNT8A USH1C ADD1 AVPR1A FAM170A ATE1 CSN3 DBT MMP16 ATXN1 ALDH1A1 CLOCK PLEKHA1 BMS1 ADAM9 ANKRD29 IL11RA RYR2 NKX2-5 LARS1 GALK2 SLITRK2 PDE2A ZNF277 ZNF688 SIPA1L1 PRRC2A USP16 IL13RA1 ALOX12B ADAMTS10 SPMIP10 FGFRL1 MROH2B DRAM1 TBC1D1 CACNG4 FRY ITGA3 NFXL1 IL36B FSCN2 RPAIN PPP1R36 RABGAP1L COL5A3 NFATC1 PPL IFT52 ZNF766 CCDC57 MYO16 RIOK1 TMC6 RAB40B RAD17 MYOG ZFHX4 POLR2D TIMM21 NRDE2 GALT LST1 UBE2Z CCDC66 ACSL6 NHEJ1 GRB10 PTPRG C4orf50 DHX8 GRIPAP1 VAMP1 DAPP1 APAF1 THRAP3 ACBD7 ZBED6 LPIN2 CCDC40 LRRC1 GIGYF2 GLI2 NSD2 TIAM1 ZC3H11A CDR2L INSR SBSN STX18 MTAP SEC23A NARF PPP2R1B NLRP11 HAUS6 LY75 ZC3H12B FAM107B LCK ANLN UPF3B GPATCH3 HEATR3 NOSTRIN LRWD1 GTPBP2 NOS3 NABP2 PSMC1 DDX46 DYSF RCL1 KIT RASGRF2 C11orf16 SRSF3 ZNF714 FRAS1 CLEC4C TXNRD1 KCNIP4 RBM39 SLC2A11 HSPA12B AP4S1 COL22A1 HPS5 RBM33 SPTA1 PRKG2 R3HDM1 ABCA4 LPIN3 NCOA4 TRIM49B DDI2 CNGB3 ERI1 TLK2 TBC1D4 PAX7 EVC2 SPACA3 MYO5C SLC3A1 LZIC CYP4F12 SRRM5 SDK2 ATP6V0A4 CLSTN3 DLG2 GAK NUP85 P2RX7 ALDH16A1 POPDC1 KCNMB1 LIMS1 MAN1C1 APOL2 NPLOC4 CAPRIN1 PRKCI DCLRE1B MAST1 IL40 NALCN CCDC134 PARVB GRB7 PLA2G6 SMC1B KIR3DL1 TBC1D14 TIGD4 ERBB3 CNST LAMP1 CFAP97 CHIA GTF2IRD2 SEMA3G SYCP2L PHTF2 C4orf36 PCSK5 SERPINB9 WDR5 PDLIM2 ALDH4A1 SHANK3 ZNF486 RPS3A RPL14 SCAF4 OTOGL ZNF428 ANKRD52 ZNF512B GABRB1 TECTA TRPM7 FDXR SUFU C1orf87 ACTL6A CATIP ZNF516 SCTR RAD51B MCM5 STMN1 ZNF521 CATSPERG TRPC6 ICAM2 KCNT1 CCDC83 SSC5D DTNBP1 PBK DLX6 C1RL CNTNAP5 LY75-CD302 NCR1 CLIP3 MYO5A SLC9A8 PLEKHH2 INSIG1 NUDT7 KLRG2 C3 WDHD1 POLI LRRK2 MYO6 ADCY7 ACVR1B GIMAP8 HRH2 HLA-DRB1 DMD CHI3L2 GRHL1 PLTP MOCOS MED4 ANO5 CHD1 FBXO47 CPSF1 CPAP OLFM4 EIF4E1B DOCK5 IGF2R EPOR MARCHF6 GMFB MADCAM1 DEPTOR SPON2 TRIM27 CCDC22 USP36 HLA-DQB1 NBPF10 SF3A3 ARFGAP3 NUP98 CCDC171 ZBTB22 RILPL1 SP140L DDX3X AK2 IPO9 BIK MSLN ITGB4 ADGRL4 ABCC1 EMCN CDHR2 ZNF480 HADHB RPL13A
Column: Table1.xlsx-Family_1_CPAP-EnsGene

Genes (315): ALDH4A1 MYO5A ZNF766 PPP1R36 RAD51B MT-CYB ACADSB DDX46 AK2 HLA-DRB1 ZNF428 RYR2 ANKRD29 FAM170A IL40 PPL HLA-DQB1 ADAMTS10 IGF2R EVC2 ADCY7 KCNT1 NAA40 SSC5D NUDT7 LPIN2 SRRM5 CCDC83 ATCAY RBM33 ACSL6 GTF2IRD2 ZNF480 ZNF277 PPP2R1B NUP85 PRRC2A SBSN RBM39 MT-ND4L LRRC1 SLITRK2 TIAM1 CHI3L2 SIPA1L1 ADAM9 PAX7 C4orf50 PRKCI ZNF516 GRIPAP1 MYO5C DOCK5 CFAP97 ATE1 ZC3H12B C1orf87 PDE2A C4orf36 SPACA3 GPATCH3 EPOR GCC2 CLIP3 RCL1 THRAP3 OLFM4 NRDE2 DDI2 RASGRF2 KLRG2 MT-ND2 NSD2 TRIM49B CPAP FAM107B MARCHF6 COL22A1 TRIM27 SUFU C3 ZBED6 ZNF512B CLSTN3 ZNF236 IL13RA1 ZNF521 SLC2A11 GIMAP8 MYO16 GRB10 NFXL1 ATP6V0A4 USP16 P2RX7 SMC1B RAB40B C1RL UPF3B TLK2 IL36B DHX8 APOL2 NLRP11 ANLN CNST NFASC APAF1 CYP4F12 PARVB ERI1 PDLIM2 BIK ATXN1 KIR3DL1 SCTR BMS1 CCDC66 ZC3H11A HPS5 POPDC1 DDX17 WDHD1 DDX3X USH1C NCR1 GMFB ALDH16A1 DBT SERPINB9 DCLRE1B MYOG ADD1 UBE2Z STX18 MROH2B ABCA4 SYCP2L PPP6R2 PUM1 CDHR2 NALCN RPAIN LPIN3 RAD17 CAPRIN1 CLEC4C PBK LZIC FRAS1 CNGB3 LST1 TBC1D4 SLC9A8 TBC1D1 DLX6 HRH2 CACNG4 LY75-CD302 MED4 ACVR1B GLI2 MT-ATP8 ABCC1 KCNMB1 AVPR1A CHD1 SPTA1 LARS1 GIGYF2 CCDC134 PTPRG GABRB1 FDXR SCAF4 FRY IFT52 CCDC22 RABGAP1L MAST1 WDR5 VAMP1 POLI PLEKHH2 TMC6 USP36 SEC23A LRWD1 ANO5 CSN3 SLC3A1 MT-CO1 NARF NKX2-5 PLTP C11orf16 CLOCK R3HDM1 SPON2 LAMP1 CATSPERG DLG2 DNAH5 CCDC57 HADHB NCOA4 MAN1C1 ARFGAP3 RPS3A GRB7 SF3A3 MYO6 LRRK2 RPL14 IPO9 TRPC6 SP140L GRHL1 LCK PLEKHA1 TIMM21 RIOK1 ZNF714 NHEJ1 PCSK5 DRAM1 GALT ADGRL4 KIT RILPL1 MT-ATP6 EMCN MTAP POLR2D H3C12 ZNF486 MMP16 MT-ND3 GAK GTPBP2 ERBB3 TXNRD1 CATIP TRPM7 MCM5 LY75 TBC1D14 GALK2 MOCOS WNT8A NABP2 NBPF10 CPSF1 LIMS1 FGFRL1 KIF13A SHANK3 FSCN2 OTOGL ACBD7 HSPA12B ITGA3 ICAM2 MT-CO3 KCNIP4 INSR NFATC1 PHTF2 IL11RA ZNF688 NOSTRIN EIF4E1B NPLOC4 ITGB4 ALOX12B MADCAM1 SDK2 DAPP1 MSLN TIGD4 ITPR1 DYSF AP4S1 COL5A3 PSMC1 DTNBP1 ANKRD52 RPL13A TECTA PLA2G6 PRKG2 STMN1 ZFHX4 FBXO47 NUP98 SH3PXD2A SEMA3G CNTNAP5 CHIA HEATR3 ALDH1A1 PRR5 CDR2L DMD SPMIP10 ZBTB22 CCDC40 HAUS6 NOS3 ACTL6A DEPTOR CCDC171 SRSF3 INSIG1 MT-ND4
Column: Table1.xlsx-Family_1_CPAP-HGNC

Genes (368): WDR43 NELFB PPL CHL1 SPATA13 TRIO PDE10A ANKRD36 MICB GRIPAP1 GPX6 DNHD1 SEPTIN1 LIPI DNAJC1 ZNF99 EFHB MIA3 FCHSD2 RNF17 PTPN7 POP1 ZBED6 NUP153 COMP TBX2 NME7 KIF13B AURKB ZBTB17 ADGRF5 SRRM5 PDHX TNFRSF10A CXCL14 IL17A THOC5 PARP1 UNKL PIP4K2B PIK3CB MCF2 EPHX4 FBH1 IFT74 DOP1B JHY HR KCNQ2 AGMAT GPHN ZNF827 UBE2Z KLK12 RNF180 PLPBP SPDYE16 HMBOX1 IFT81 DLEC1 MMP16 CRACR2B FAM184B RAB40AL LRCH2 SUGP1 MAPKAP1 PADI4 DAW1 ZFR2 PLEKHH2 GIMAP2 CASP8 HMOX2 GLI2 CARD14 CIMAP1D UBD TBX4 TINAGL1 MEGF6 RBM25 PRRX1 CGA KCNK17 EMCN ETV7 TFRC CDK15 KCNH5 CSE1L CAPRIN1 ATXN3 TBL1XR1 ZNF354A CASC3 ANXA4 TLK2 PIK3C2G GANC STK32C MOB1A CHCHD3 DENND3 EIF4A3 BIN3 MPZ TRAF2 GALNT12 TMCO1 NUP98 GYS2 PCNX2 PIWIL2 CDR2L RCC1 THRAP3 PPP1R16B TNF ANAPC7 RUFY4 LIX1L ITPR1 SERINC2 GOLGA3 ACADSB SLC7A6 EBP CHRNA2 ADSS2 SLC39A4 MCTP2 SMIM18 ANKRD10 PAK1IP1 ITGA9 DAPP1 DCLRE1B ZNF48 ATG12 TFAP2D MTAP GLDC SELP MSR1 KCNT1 DRC5 NDUFB1 USP12 ZMYND8 GFRA2 CNIH3 PUM1 KIF13A SPIDR COL4A6 FAM124B RAI1 ANK3 SYN3 CACNG4 CCNP CGN NPC1 KIF12 ATCAY LOC400499 MTPAP LOXHD1 TMEM63A ZNF277 ANKRD13C PROM1 CENPE GPR107 HLA-DQA1 ITPR2 MROH2B TRIM49B CENPI LAX1 HLA-B STAR F11 ZC3H11A TMC4 C11orf16 SLITRK2 EXOSC10 GTF2H1 TTC7B MRPL39 EPB41L4A TOR1AIP1 RALGAPA2 BTN3A2 FBXW5 TAAR5 TTLL2 HMBS MSH5 BST1 PER1 UPF3B RAB30 KIFC1 LRRC27 KIAA0586 TCEA1 ARHGAP30 KLHL1 CACNA1F CCNY WDR3 OTOGL SEC14L6 NMD3 PAX7 TIMELESS PLA2G7 BRD10 NWD1 PKNOX1 HLA-DRB5 RAB28 SNAPC1 MAP2K4 WNT8A SCUBE3 SYT10 RABGAP1L DRAM2 CLCNKB POLH KPNA7 PRC1 DHTKD1 FGD3 ARHGEF6 MCM5 SPIN1 GLP2R ERCC5 NABP2 VSNL1 ZNF790 LCN9 ABCC4 CDH7 HLA-DPB1 NIPA2 HSPA9 RANBP17 LRRIQ1 TRIM27 OBP2A CARMIL2 CSTF2 SNW1 MRO SALL2 WDR5 GSR IRF2BPL MEIS1 UBXN8 NLRP12 NEDD9 MROH8 RAD51B SRP14 LEMD2 VPS52 ISG20 TNFRSF10C ZNF570 ARMCX4 ABCA8 TPTE2 GTF2E2 CDKAL1 CNOT9 ANO5 OSBPL6 MYOG C6orf52 SPTBN4 RAD54L2 DOCK11 MARK2 ERI1 HEBP1 CCDC61 TVP23B ZNF428 ADAMTS3 L1CAM GABBR1 DARS2 FBXO47 LRRC19 MTNAP1 ARHGEF10L BZW2 RGL1 SUSD1 SLC24A4 CHD3 ABCA7 SPACA3 VNN2 LARGE2 FLT3 RGMA CLSPN CCDC83 SRRM1 NPAT DQX1 ZNF395 SYNRG WDR62 BIVM-ERCC5 PTPRG CYTIP PEX6 PPP2R2B PLA2G4E CARD9 FBRSL1 RAB44 TNFRSF1A SF3B3 CTCFL ARF6 ST6GALNAC3 IGHMBP2 CYP46A1 TMEM233 PARP10 NT5DC1 CNTN5 ST7 SUFU VPS37A DYNLT3 TEX14 FBLN5 ATP6V1B1 CAPN11 KRT35 ARNT GPATCH8 COL4A5 HSPA12B ANKRD30B IGF1R HSF1 LCN8 KLRK1 GPN3 SFI1 HPN SLC12A6 EIF4E3 LRRC28 SYNJ2 STRN4
Column: Table1.xlsx-Family_2_WDR62-EnsGene

Genes (376): UNKL WNT8A CDKAL1 PUM1 NELFB KLK12 PLEKHH2 TPTE2 CGN CAPRIN1 BTN3A2 CTCFL MEIS1 TBL1XR1 PIK3C2G DOCK11 MSH5 FAM184B DRC5 CARMIL2 NT5DC1 MTPAP GANC SF3B3 LRRC19 ZNF99 MICB ANKRD30B MT-CYB TBX4 GPHN DYNLT3 ATG12 HLA-DPB1 GPX6 POLH RAI1 ERI1 IFT81 TBX2 LAX1 PKNOX1 SNAPC1 FGD3 HPN PROM1 MT-ND4L HEBP1 SYNRG PIK3CB RAB30 SNW1 DRAM2 ZMYND8 TCEA1 CIMAP1D DHTKD1 ARF6 GLDC ANK3 ZNF277 SLITRK2 PDE10A RANBP17 RABGAP1L MROH8 CENPI ATP6V1B1 BRD10 MOB1A TRAF2 NPAT ERCC5 RGL1 TOR1AIP1 PLA2G4E SEPTIN1 PADI4 CCNY L1CAM CNOT9 RAB28 COL4A5 SRRM1 SELP COL4A6 CHCHD3 RAB44 PPP1R16B KLHL1 ST6GALNAC3 CRACR2B MCTP2 BIVM-ERCC5 JHY ZBED6 ATXN3 HMBS DLEC1 FAM124B PRRX1 MT-ATP6 GALNT12 ANKRD36 IGF1R KCNK17 HMBOX1 SPACA3 DNAJC1 CCDC83 LRRC28 ARHGEF6 TVP23B GOLGA3 SPIDR SYNJ2 KCNH5 TLK2 BZW2 MT-ND5 LIPI IGHMBP2 KIF13A TNF RNF180 FLT3 CHD3 OTOGL ADGRF5 FBH1 PEX6 EFHB TIMELESS VPS52 PLA2G7 GABBR1 WDR5 DCLRE1B ABCA8 MRO ANO5 EIF4E3 CCNP SRP14 ZNF428 SUFU MT-ND2 KCNQ2 ZNF570 CYP46A1 FBLN5 NIPA2 TINAGL1 LEMD2 GRIPAP1 KIFC1 NPC1 PLPBP MRPL39 TAAR5 FBXW5 DARS2 ITGA9 NLRP12 ZFR2 SPATA13 RAD54L2 CACNA1F GIMAP2 ITPR2 PARP10 LOXHD1 HSPA12B WDR62 EPHX4 HR SRRM5 SMIM18 PIP4K2B TMCO1 STK32C PTPN7 LIX1L DOP1B CNTN5 KIF12 TNFRSF1A VPS37A MT-ND6 CASP8 TFAP2D SPDYE16 GLI2 MTAP TTLL2 VSNL1 NPEPL1 KLRK1 CLSPN EMCN EBP SUGP1 LRRIQ1 SLC24A4 IRF2BPL DENND3 ZNF354A ARNT CENPE THRAP3 RALGAPA2 GTF2H1 VNN2 CLCNKB DAPP1 MYOG CSTF2 OSBPL6 TFRC MEGF6 LCN8 OBP2A SPIN1 TNFRSF10C EIF4A3 ITPR1 CCDC61 RGMA IL17A ZNF395 RCC1 FCHSD2 GSR UBXN8 CGA CHRNA2 KPNA7 USP12 PPP2R2B STRN4 ADSS2 CNIH3 ST7 NUP98 RBM25 SEC14L6 TEX14 ADAMTS3 CYTIP IFT74 CARD14 UBE2Z NME7 THOC5 MARK2 ABCC4 RUFY4 TRIM49B CACNG4 LRCH2 ANAPC7 KCNT1 MMP16 CXCL14 NABP2 RAB40AL GPN3 TRIM27 TMEM63A NUP153 MROH2B PRC1 CARD9 ZNF48 BIN3 FBRSL1 GLP2R DQX1 MTNAP1 FBXO47 PDHX SERINC2 AURKB KRT35 ANKRD10 NEDD9 NWD1 C6orf52 SYT10 MSR1 ABCA7 KIAA0586 MIA3 HLA-B MCM5 ATCAY DAW1 AGMAT WDR43 POP1 BST1 PCNX2 ZBTB17 ETV7 GTF2E2 MAP2K4 ISG20 MT-ATP8 HLA-DQA1 ARHGEF10L GPATCH8 TRIO NDUFB1 HSPA9 ANXA4 LARGE2 ZNF827 HLA-DRB5 C11orf16 SYN3 CSE1L CDR2L ARHGAP30 SLC7A6 WDR3 EXOSC10 KIF13B CDK15 CAPN11 TMC4 ACADSB LRRC27 COMP ARMCX4 LCN9 PIWIL2 GPR107 MT-ND4 HSF1 TMEM233 SLC39A4 MAPKAP1 MCF2 UPF3B NMD3 DNHD1 SCUBE3 RAD51B STAR TNFRSF10A SLC12A6 PAK1IP1 SFI1 SPTBN4 CHL1 TTC7B RNF17 F11 SUSD1 PER1 GYS2 GFRA2 MPZ PAX7 PARP1 PTPRG ZC3H11A PPL HMOX2 CASC3 SALL2 EPB41L4A ZNF790 CDH7 UBD ANKRD13C
Column: Table1.xlsx-Family_2_WDR62-HGNC

Genes (433): NHLRC2 FEZ1 PLD4 SHROOM1 G6PD WDR43 SYCP2L PRKD2 CEP170B USP31 RANBP17 PLPP4 TCF4 CAMKK2 ODAD4 PLA2G6 STEAP2 LRCH3 GEN1 UBE3C SPATA9 TNKS RABGAP1L STAP2 TMEM179 SEPTIN6 WWTR1 GGT5 CNOT9 MRO NAALAD2 FAM3C SLC29A4 SNAPC4 HARS2 PLPP6 FN1 DCAF8L2 NOLC1 SPTA1 ATXN3 FAM114A2 TEX14 UQCC6 KDELR1 CNNM1 LY75 EXOSC10 KCNH7 PCDHA3 TAAR5 GRPR SEC14L5 TCF7L2 RGR DLG2 ZNF207 FRMPD4 SYNRG TRMT44 ZNF7 SCN7A IRF2BPL STK32C MED13L STRN3 VARS2 ATRN EMCN VPS33A LAMA5 VWA8 HAUS7 DAOA KCNK17 ZNF695 SEMA6A NOSTRIN RAB40AL CAPRIN1 DNAH17 LIMCH1 NCKAP5 CFAP276 GALNT11 ANGPT2 DECR2 KDM3B EYA2 INO80 AFMID CRTAM ADGRB2 LRRC27 SUPT16H C14orf93 COL4A2 MAGI2 LY75-CD302 SYMPK SPOCK1 EFCAB14 BSPRY SYN3 SERPING1 SHOC2 SLC17A8 MAGEA1 FXYD3 PFKP ARHGEF11 RAD17 ADGRF5 ARMH3 TMC6 SELL ITPR2 HSPA4 PROSER1 UBE2Z DMRT1 RERGL LRRC49 CASC3 CT45A3 RCL1 FHAD1 LAMC1 ELAPOR1 GPALPP1 WDR55 KPNA7 KIF14 RBM39 SLC6A12 SLC4A10 DTNBP1 RBM26 SLC45A2 DHX9 TLR3 USP36 HSPA12B DSCAML1 REXO4 DST CWF19L1 ABCD1 ARAF SMPD1 TYW1 KIF5C ARID1B TREX2 KRR1 CUTC RSPH4A SPOP COL4A5 ZNF367 EPPK1 IGHMBP2 AHNAK2 DENND1A OSBPL6 ANXA1 NCR1 GCC2 MROH2B PTPRQ NRAP ASPM ADH5 SLC2A2 LOXL2 BMP3 KDM5A GNAL RUFY3 ZNF77 CACNA2D3 SPATA13 ZFHX4 MATN4 DDX59 SEC16B GAGE12J MLXIPL TSEN2 CD99 DND1 KDM1A LHPP DRC4 CDK16 RALGAPB DNAI7 PCDHA4 PPIP5K2 CCDC120 TBCD DENND4A RSAD1 LRTM1 MARCHF7 PAK3 KIFC1 CTRB1 ACTR5 PTPN12 ARPC1B STAG2 PCDHA2 FIRRM MAPK10 HLA-DRB5 ARSD COQ4 DLGAP4 ANO3 LRR1 MMP9 MCPH1 MYO16 GADL1 CAPN11 LCN1 PCSK5 ALK IL1RAPL2 GOLGA5 AR SH2B2 RPL41 MTPAP MYO7A EXOC3L4 SLC9A8 MME TRUB2 SH3KBP1 TTN ORC5 SLC2A10 IL3 NLGN4Y TNIK NUDT12 ACACA AP1AR FAM170A CPSF1 TECTA WDR18 CDH4 CHD1 MGLL CXCL14 MAJIN CHIA IGF1R TRAK1 TRPM3 SRP54 MRPL39 CAMK1D TLK1 RBSN GABBR2 ANKRD30B CCNJL CDR2 PARP4 TK1 AXDND1 GCM1 IQGAP2 NPL AGAP2 SEZ6L CASP7 ZNF680 HTRA4 NUFIP2 ATP2B1 GK TCP1 ZMYM4 PCSK6 HLA-B ATE1 PLEKHA6 NME3 DENND2B TLE4 DMD RDH10 UPF2 ATR SDAD1 FZR1 NKX2-5 ESX1 PDK3 CHMP7 ABCC5 BAHCC1 PMPCA DLX6 THUMPD2 SPATS2 GNA11 TARS3 LAMC2 TCERG1L CIZ1 PLA2G4A SVEP1 MTMR1 IKBKG VWC2 ABLIM1 FRMD7 ATP5MF-PTCD1 CACNA1B SYBU DNAJA2 MSLN SORT1 HLA-DQA1 CHCHD3 BBOX1 MROH9 CCDC175 GATA3 GMDS C1orf105 NOS2 STAB2 SPATA6L RFX7 HLCS DNAI2 MYO9B TMEM176A ZNG1F SEMA3E FAM216B AP3D1 TDG NPEPPS TP53I13 SMARCAD1 LRP2 COX15 RUVBL2 HLA-DRB1 R3HDM1 CNIH1 LARP6 PKD1 ZAN EZH1 SIM1 NRBP2 PCDHB12 RYR2 CPSF4 PCDHA1 RPL7 LRRC52 LY6G6F-LY6G6D USP37 GDI2 PPP1R8 SRI CEP192 HEATR3 PLOD3 DGKH NEXMIF LAPTM5 CPNE1 NAV1 WDR5 EMD VOPP1 CFAP210 PADI6 CD79A ADAMTS17 ALDH1L2 CC2D1B USP40 SORBS1 MRPL43 JMJD6 CDC25C GIP ZNF185 GSAP NAB1 YEATS2 ZP3 OCRL KCNN3 LRRK1 ITPR1 CATIP C5 CLOCK RHOXF2 ELAVL3 HAUS6 SETD1A TCF25 SLITRK2 PDGFA SMC4 PDE11A CHD2 UGGT1 FAM219A DUOX1 EIF4EBP1 SELP MUC16 MAN2B1 NTRK1 PTCD1 WLS HSPA9 ATN1
Column: Table1.xlsx-Family_3_ASPM-EnsGene

Genes (437): CNNM1 TCF4 DST MTMR1 DLX6 TCF7L2 MTPAP CAMK1D PDK3 SLC6A12 C14orf93 ARSD STAB2 MAGI2 DNAH17 LRTM1 PTPN12 PDE11A UGGT1 DNAI2 TMC6 VARS2 CT45A3 ABLIM1 WDR5 CHCHD3 SORT1 ASPM PCDHA2 TBCD DDX59 CUTC ELAVL3 NPL DNAI7 PLD4 TLR3 SLC4A10 MED13L CPSF1 CDK16 MAN2B1 KIFC1 NUFIP2 ATN1 STAP2 LAPTM5 DSCAML1 ADH5 ZNF77 SLC2A2 DLG2 PLA2G4A MROH2B CCDC175 NME3 BSPRY KDM3B ZNF680 SLC45A2 CDR2 GCM1 SELP SPOCK1 FHAD1 REXO4 MME SPATS2 LRRC27 HARS2 MUC16 CRTAM SEC14L5 CPSF4 ATP2B1 LRRC52 FEZ1 DMRT1 TCP1 AP1AR CNIH1 GRPR LRCH3 RAB40AL ZNF185 STEAP2 USP36 RPL7 SRP54 EXOC3L4 CASP7 CCNJL RBM26 KIF14 CAPRIN1 GADL1 ARMH3 RABGAP1L PCSK5 C1orf105 LCN1 MRPL43 NRBP2 PCDHB12 MYO9B SELL PKD1 UPF2 ORC5 YEATS2 LRP2 GOLGA5 EYA2 TDG KLHL23 DNAJA2 IRF2BPL SLC2A10 TRPM3 RAD17 DHX9 VWC2 RALGAPB TARS3 PLOD3 SPOP JMJD6 KDM1A DRC4 UBE3C HAUS6 GNAL ELAPOR1 ANXA1 HSPA9 GK MLXIPL NPEPPS PPIP5K2 MYO7A GPALPP1 DENND2B SDAD1 DUOX1 ATE1 DECR2 SHOC2 IKBKG PLA2G6 ATP5MF-PTCD1 LHPP ZNG1F GIP MT-ND5 HLCS SORBS1 SPATA13 MAPK10 HTRA4 TNIK FRMPD4 CHD2 TCF25 TCERG1L GDI2 CD79A FAM3C PFKP FZR1 EIF4EBP1 GATA3 EPPK1 CEP192 FAM216B TRAK1 SYN3 LAMA5 WLS EZH1 BBOX1 RSAD1 PTCD1 TSEN2 LAMC1 STAG2 CXCL14 SEC16B ARID1B MRO PAK3 ATR PCDHA1 RYR2 ARPC1B GCC2 HEATR3 HSPA12B SYNRG CIZ1 SVEP1 TP53I13 FAM114A2 RCL1 EMCN HLA-DQA1 LRRC49 DENND4A CACNA2D3 CCDC120 DTNBP1 ALDH1L2 ESX1 DENND1A SLC29A4 SEPTIN6 ZNF367 NAV1 KDM5A CASC3 COL4A5 R3HDM1 LY75 KCNK17 CATIP SH3KBP1 EFCAB14 MAJIN PCDHA4 ANKRD30B SRI RBSN OCRL UBE2Z CHIA NAB1 SEZ6L MAGEA1 STK32C PTPRQ LIMCH1 ADGRB2 OSBPL6 IGHMBP2 G6PD PARP4 HLA-B SEMA3E NOSTRIN DCAF8L2 NCKAP5 GABBR2 TRMT44 USP31 HSPA4 FIRRM PROSER1 PRKD2 ARAF AHNAK2 CLOCK NCR1 ODAD4 GALNT11 PCSK6 ALK TMEM176A SYCP2L COX15 WDR18 TYW1 GNA11 CEP170B KCNH7 AR MT-ATP8 NOS2 MT-CO2 KRR1 TMEM179 ZAN HLA-DRB1 LOXL2 BMP3 LRR1 CAMKK2 EXOSC10 IL1RAPL2 ATXN3 ATRN MATN4 ACTR5 IQGAP2 MT-ATP6 GEN1 LRRK1 CNOT9 FRMD7 C5 USP37 PLEKHA6 GMDS WWTR1 SMARCAD1 ITPR1 NKX2-5 NUDT12 SETD1A SHROOM1 PDGFA INO80 LAMC2 MCPH1 CPNE1 MROH9 ANO3 GSAP ANGPT2 FAM170A DGKH STRN3 SLITRK2 CWF19L1 GGT5 VOPP1 SPTA1 AGAP2 ACACA RGR DMD CACNA1B ARHGEF11 MSLN DND1 ABCC5 CDC25C TECTA KPNA7 ZNF207 PCDHA3 AFMID SEMA6A EMD NEXMIF FN1 CC2D1B SERPING1 TTN UQCC6 NLGN4Y RUVBL2 LARP6 DLGAP4 TLK1 PLPP6 THUMPD2 ZMYM4 SCN7A MARCHF7 ADAMTS17 SH2B2 ZFHX4 COQ4 CDH4 SUPT16H TLE4 RERGL RBM39 KCNN3 TK1 IL3 TRUB2 TAAR5 PPP1R8 SMC4 PLPP4 FAM219A SLC9A8 RUFY3 TEX14 ADGRF5 PADI6 ITPR2 DAOA SPATA6L SLC17A8 MYO16 AP3D1 NHLRC2 KIF5C NAALAD2 MGLL RSPH4A SIM1 SYBU CHMP7 SMPD1 SYMPK AXDND1 RFX7 VWA8 PMPCA MRPL39 GAGE12J ZNF695 SPATA9 USP40 ABCD1 CFAP210 HLA-DRB5 COL4A2 IGF1R SNAPC4 FXYD3 ZP3 VPS33A WDR55 WDR43 NOLC1 BAHCC1 RHOXF2 RANBP17 NRAP CFAP276 HAUS7 CTRB1 RPL41 CD99 CHD1 ZNF7 TNKS LY75-CD302 RDH10 CAPN11 MMP9 TREX2 KDELR1 NTRK1
Column: Table1.xlsx-Family_3_ASPM-HGNC

Genes (66): REG1A SPATA1 ST3GAL3 PRDX1 ERLEC1 MPP4 ACOT7 SEPTIN10 NOSTRIN RABGAP1L TMEM131 FN1 DRAM2 EPHA4 PTPN7 CATIP UBE2U LRRTM4 GATAD2B HEATR1 ANTXR1 ASPM DEPDC1 EFHD2 MARCHF7 CD8B CACNA1S CRB1 DNAI3 KMO WDR43 COG2 MEIS1 GPN1 HADHB RPAP2 KIF5C RBMS3 GCC2 TMEM9 CMPK1 ITGA9 RETSAT GPR37L1 BCL2L11 RNF149 TOR1AIP1 EXOG THRAP3 SLC44A5 PROM2 LNPK ALG6 TRIM33 CYP27A1 NBAS OVGP1 EYA3 DENND1B RYR2 ANKRD36C LRP2 FMN2 REG1B DNM3 DYSF
Column: Table1.xlsx-Family_4_ASPM-EnsGene

Genes (67): SLC44A5 ANTXR1 SEPTIN10 MEIS1 REG1A MPP4 OVGP1 REG1B SPATA1 ALG6 CD8B CATIP DNAI3 NBAS GPR75-ASB3 ITGA9 PTPN7 DENND1B DNM3 MARCHF7 TOR1AIP1 RYR2 LRP2 ST3GAL3 GCC2 RNF149 TMEM131 HEATR1 CRB1 HADHB KIF5C CACNA1S CYP27A1 NOSTRIN GATAD2B UBE2U GPN1 PROM2 RETSAT THRAP3 ERLEC1 BCL2L11 TMEM9 ACOT7 RPAP2 COG2 KMO FMN2 PRDX1 WDR43 TRIM33 DRAM2 LNPK EYA3 GPR37L1 FN1 EXOG RABGAP1L CMPK1 DEPDC1 LRRTM4 EFHD2 DYSF ANKRD36C RBMS3 ASPM EPHA4
Column: Table1.xlsx-Family_4_ASPM-HGNC

Paper: PMC12812388
